Paper: PMC7619736
Source: Rummagene, which extracts columns of genes from supplementary tables. Genes are given as human symbols even where the study used another organism, and not in the table's order.

Column: v1.xml-Table_1-Human_Claudin_CLDN_a
Genes (24): CLDN1, CLDN10, CLDN11, CLDN12, CLDN14, CLDN15, CLDN16, CLDN17, CLDN18, CLDN19, CLDN2, CLDN20, CLDN22, CLDN23, CLDN24, CLDN25, CLDN3, CLDN34, CLDN4, CLDN5, CLDN6, CLDN7, CLDN8, CLDN9

Column: v1.xml-Table_2-Claudin_CLDN
Genes (23): CLDN1, CLDN10, CLDN11, CLDN12, CLDN14, CLDN15, CLDN16, CLDN17, CLDN18, CLDN19, CLDN2, CLDN20, CLDN22, CLDN23, CLDN24, CLDN25, CLDN3, CLDN4, CLDN5, CLDN6, CLDN7, CLDN8, CLDN9
